Source: Rummagene, which extracts columns of genes from supplementary tables. Genes are given as human symbols even where the study used another organism, and not in the table's order.

Genes (12): DCX, HOPX, MAP2, TBR1, EOMES, BCL11B, SOX2, GFAP, SATB2, PAX6, POU3F2, S100B
Column: mmc2.pdf-0-Markers

Paper: PMC11297560
